Source: Rummagene, which extracts columns of genes from supplementary tables. Genes are given as human symbols even where the study used another organism, and not in the table's order.

Genes (12): ADPRM CDS2 GPAT3 GPAT4 LCAT LYPLA2 MBOAT1 PCYT2 PISD PLD1 PLPP5 SELENOI
Column: main.nxml-Table_3-Genes

Genes (8): ADPRM CDS2 GPAT4 LCAT LYPLA2 PCYT2 PLPP5 SELENOI
Column: main.nxml-Table_4-Genes; mmc1.docx-0-Primer

Paper: PMC12489924
